Paper: PMC7921051
Gene lists read by software from the paper's tables and supplementary files (Rummagene). Names were converted to human gene symbols, whatever the organism studied; row order is not kept.

Column: 11910_2021_Article_1099.nxml--Type
Caption: and management [57]. These disorders may have distinctive clinical features and biochemical findings (Table **2**)  Examples of ‘treatable’ inherited mimics in HSPABCD1ARG1BTDCOQ7CYP27A1GCH1MMACHCMTHFRPAHSLC2A1
Genes (65): AMPD2 AP4B1 AP4E1 AP4M1 AP4S1 AP5Z1 ARL6IP1 ARSI ATL1 ATP13A2 B4GALNT1 BSCL2 C19orf12 CAPN1 CPT1C CYP2U1 CYP7B1 DDHD1 DDHD2 DSTYK ENTPD1 ERLIN1 ERLIN2 FA2H FARS2 FLRT1 GBA2 GJC2 HPDL HSPD1 IBA57 KIF1A KIF1C KIF5A L1CAM MAG MARS1 MTRFR NIPA1 NT5C2 PCYT2 PGAP1 PLP1 PNPLA6 RAB3GAP2 REEP1 REEP2 RTN2 SELENOI SLC33A1 SPART SPAST SPG11 SPG21 SPG7 TFG UBAP1 UCHL1 USP8 VPS37A WASHC5 WDR48 ZFR ZFYVE26 ZFYVE27

Column: 11910_2021_Article_1099.nxml--Gene
Genes (74): ALDH18A1 AMPD2 AP4B1 AP4E1 AP4M1 AP4S1 AP5Z1 ARL6IP1 ARSI ATL1 ATP13A2 B4GALNT1 BSCL2 C19orf12 CAPN1 CPT1C CYP2U1 CYP7B1 DDHD1 DDHD2 DSTYK ENTPD1 ERLIN1 ERLIN2 FA2H FAR1 FARS2 GBA2 GJC2 HPDL HSPD1 IBA57 KIF1A KIF1C KIF5A KLC2 L1CAM MAG MARS1 MTRFR NEFL NIPA1 NT5C2 PCYT2 PGAP1 PLP1 PNPLA6 POLR3A RAB3GAP2 REEP1 REEP2 RNF170 RTN2 SELENOI SLC16A2 SLC33A1 SPART SPAST SPG11 SPG21 SPG7 TECPR2 TFG TUBB4A UBAP1 UCHL1 USP8 VCP VPS13D VPS37A WDR48 ZFR ZFYVE26 ZFYVE27

Column: 11910_2021_Article_1099.nxml--Genetic_basis
Genes (10): ABCD1 ARG1 BTD COQ7 CYP27A1 GCH1 MMACHC MTHFR PAH SLC2A1
